Paper: PMC7115840
Source: Rummagene, which extracts columns of genes from supplementary tables. Genes are given as human symbols even where the study used another organism, and not in the table's order.

Column: v1.xml-Table_1-Disease_gene
Genes (8): CNGA3 CNGB3 MERTK MT-ND4 PDE6B RPE65 RPGR RS1
